Source: Rummagene, which extracts columns of genes from supplementary tables. Genes are given as human symbols even where the study used another organism, and not in the table's order.

Genes (24): ADAMTS4 COL11A1 COL1A1 COL1A2 COL3A1 COL5A1 COL6A2 CTHRC1 FN1 GREM1 LAMA1 LUM MFAP5 MFGE8 MMP1 MMP9 MUC1 PLOD2 POSTN SPARC SPP1 THBS2 TNC VCAN
Column: EMS206503.nxml-Table_1-Encoding_gene

Paper: PMC7617858
